Paper: PMC11811125
Source: Rummagene, which extracts columns of genes from supplementary tables. Genes are given as human symbols even where the study used another organism, and not in the table's order.

Column: 41467_2025_56670_MOESM4_ESM.xlsx-Supplementary_Data_6-Gene
Genes (1032): FSTL5, AKT2, TFRC, RAB22A, CCN4, SPAG9, ACIN1, RPL23, BRD4, ETS2, CCDC7, TAL1, KLF5, ACTBL2, ADSS1, KCNJ5, FIP1L1, BCL7A, ARRB1, TPPP, KAT6B, WNT10B, ANAPC4, YBX1, CDC6, PLPPR5, LAPTM5, BOD1, PPP2R3B, ATG5, NRAS, FGF10, TKTL1, THRAP3, BCAT1, GULP1, MDM2, E2F1, ZNF101, SOX4, TPR, APOC1, FH, ANKH, EXT1, PMS2, MYB, CDX2, FOXG1, HOXA9, JAK2, C1orf116, ANKRD13D, METTL25, NANOG, ALPK2, ABCD4, BNC2, APLNR, LSM1, MTCP1, FBLN2, LYRM9, TIGAR, ANGPTL5, PLCL1, ALDH1A1, FNDC3B, ZDHHC11, ACY3, BIRC3, TP63, ALKBH4, MTOR, BRD9, CSF3R, CBLL1, MYCN, MYD88, LRRC3B, MLIP, LIPC, AMN1, SIX1, CGN, LHX1, IDH1, LHFPL6, FANCG, MBNL2, KRAS, GNA12, FBXO21, AHI1, VMP1, ABCC4, NARS2, FHIT, BANF2, BACH1, CDC5L, CREB3L4, PIK3CA, MTDH, RUNX1T1, ABHD3, AP3M2, MFNG, TRIB1, ETV6, ACVRL1, ABCC10, AP4M1, CCN2, ERMP1, UBE2C, ARMC10, AKAP3, FOCAD, EIF5A2, MYC, RBM39, COPRS, ATP11B, CCDC170, MSI2, GAB2, SREBF1, S100A7, CD83, AKR1C4, MARVELD1, ACBD4, CHRNA4, DUSP29, RAB11A, BDH1, BMP8B, VTI1A, DUXA, FANCD2, MET, MFHAS1, ACLY, TBX2, ARHGEF33, ANKRD7, PTRH2, CD274, EEF1A2, INTS2, KIAA1549, ACAA1, ADAMTSL4, NGF, TTL, ARRDC4, KDR, ASPHD2, BTG1, MECOM, ADAM32, C8orf74, MUTYH, C12orf56, PDGFC, BBS10, RAB8A, H4C9, CLRN1, ACTN3, TRIO, BRCA2, OTX2, KHDRBS3, AKAP9, IGSF22, FOXL2, ZNF100, DEK, FAM13A, INTS3, CHRDL2, PRDM11, ASF1A, HNRNPA3, CYP24A1, ARHGEF17, BRF2, SRC, ARHGAP42, VPS50, CD79B, COPS5, GFI1, BIRC5, LPP, RAP1A, GAP43, MLF1, CASQ2, INPPL1, DIS3, GNAS, PTPRC, ARHGEF5, LRIG3, ARG2, MUC1, ADGRA2, BCAP29, CCDC116, ADRM1, FOSL1, PRKD1, PALB2, ODF1, TMA16, CD69, DMAC1, ADO, DCUN1D1, TMEM45B, ATP1B1, AQP4, ALDH8A1, CASC3, DUSP26, CRTC3, IRS2, BIRC2, C3orf22, RPL10, PML, CTNNB1, EVI5, RSF1, B3GALT2, CCT6A, AGBL1, ANP32D, MAML2, ZNF217, JUNB, PDZK1IP1, DYM, FGFBP1, BMAL2, AFG3L2, CCDC25, ARHGEF2, DCTN6, ELK3, DPCD, AASS, NCOA3, CD2AP, CSNK2A1, ADAP1, PATZ1, PIGU, CDON, ABCB9, FGFR1, NSD1, DUSP22, ACADL, FEZF1, FRMD6, PCDH19, CREB1, CCDC160, FES, ACTB, BLK, ABCB8, XCL1, S100A2, SOWAHB, SOX9, AKAP11, ATF7IP2, DOK5, HSBP1, RPL5, GATA2, EXT2, AKNAD1, CDK1, ANKS1A, ADCK2, SZT2, NKX2-1, YAP1, IMPDH1, RGCC, SOCS1, FOXB2, AHCY, CACNB1, TOP1, IGF2, KLF12, FUS, CIROZ, CUX1, CHCHD4, ATXN1, DSG3, PPM1D, ASCL1, NFIA, PDGFA, HOXA11, NFE2L2, EID3, BHLHE41, CCDC6, DCAF5, YES1, CCR8, ABTB2, ATP5F1C, FGFR3, CADM2, ID1, SRSF3, IGFBP1, FOS, NLK, LYL1, HNRNPA2B1, EAF2, TBL1XR1, CLTC, MLLT3, TPM4, TRIP6, HNRNPA1, A4GNT, HOOK3, SRGAP3, ARF3, RFC3, PIM1, ROCK1, DLX5, FOXA1, AQP1, AREG, ABCB7, AGRN, RBM15, ANKRD28, PTK2B, DNAI7, PDGFRA, MMP12, ANKUB1, VIPR2, C6orf141, PATJ, ACAD10, ACTN4, CBLC, CHIC2, JAZF1, FOXO1, SH2B3, THRA, FGF4, STRA6, GLI2, COQ8B, NF2, CCT2, NTRK1, GATA3, TBC1D3C, PLK1, INTS4, AGBL3, FLI1, SLC35D4, LRATD2, TUSC1, LINGO2, SMARCA4, AEBP2, AIRIM, TRPC7, SFPQ, PRDM10, ST7, AGPAT4, ADORA2B, AMIGO2, CCSER1, DACH1, MPST, XPO1, AHCYL1, C11orf24, BRDT, TRAF6, MNAT1, BMP8A, FGF6, MUC20, INTS1, CSF1, CD24, EIF3E, ANXA2R, PRCC, SLC2A3, ABI2, LAPTM4B, LPCAT1, CEP83, POU5F1B, AKIRIN1, CCNY, LDHB, RMP64, ABHD2, NDRG1, TACSTD2, AMZ1, MORF4L2, FGFR4, C3orf85, WT1, C2orf80, GLI1, MAP3K8, CCDC178, ACSF2, CCDC28B, ACSL3, BEAN1, KDM4C, STIL, MROH8, B3GNT2, BCL2A1, JUP, MGAT4C, ATP9A, ASCC2, SETDB1, PRKAR1A, KAT6A, ZNF384, ACOT9, EYS, QRSL1, FYN, MYCL, LEKR1, SLC34A2, ADAM9, KSR2, ACOT7, WNT2, CAPRIN2, CDC73, ATP2B4, MYH7B, CUL7, BBOX1, APPBP2, ALS2CL, ZFP36L1, DKK4, ABCC9, CLEC2A, ROBO2, SMARCE1, CTBP2, ADTRP, TMEM267, ACKR5, PRKCI, IKZF1, ATPAF2, CHCHD3, ERG, UBR5, CXCL6, STYK1, ENDOD1, CHD6, OBI1, ELF1, CCR4, SPAM1, ABCA13, ZNF703, FZD2, CDHR3, ACTR1B, CALM3, SMIM20, PBX1, C16orf82, ROS1, ZNF521, NR2F2, NME1, CLGN, ERBB3, MRAS, GPAT4, ABCE1, BIVM, SAMTOR, C19orf12, ARID2, DPPA2, VAMP7, TBC1D31, BCHE, REL, CDK6, SUFU, ASXL1, AGPAT5, DDC, AHR, RMI2, MDM4, LGSN, ACVR1, RINT1, ARHGAP32, ANXA7, DUSP12, MAP2K4, ABHD4, ARHGAP23, CA10, LCP1, ANAPC7, CWC22, MACROD1, CD1A, ADAMTS4, ALDH1B1, LASP1, USP22, GATA6, JAK3, OR10R2, ANAPC15, SS18L1, KDM2A, PTP4A2, HMGA2, FCGR2B, RAC1, TFEB, ADGRF5, TREH, SNX29, CCND2, PTPN11, IRF4, AKAP13, ANO4, B4GALT5, CDK14, CCNL1, PPP1R14A, ABCA4, CD44, COPS3, SYT1, AKT3, RNF144B, TSPAN1, S100A8, CROT, TAC1, ARL8A, ABCD2, DMAC2, CBX8, CANT1, DCLK2, ABHD15, C1QL2, CYYR1, ARHGAP28, E2F3, PAX7, ADGRG7, TFG, MEIS1, ACTR10, PAX5, SALL4, SS18, MAPRE1, C1QTNF1, AKT1, FUT8, CCR7, COX6C, SKP2, PTHLH, CDKAL1, BTAF1, ANGPT4, BPIFA1, JUN, EQTN, PLAGL2, AFMID, ANGPTL7, AK5, NRIP1, ADAM18, SLC35G5, NADK2, CHTOP, CDKN1A, SDC4, CPM, ECD, TRIM33, AZIN1, DGCR6L, EGFR, FOXP2, AGAP2, DEFB134, ARID1A, NEDD9, CLEC14A, GOPC, SLC12A5, IL7R, COL18A1, SERTAD1, PAX3, AIMP2, AAMDC, CCL24, STUM, BPIFC, HOXA1, TPD52, ATP6V1C2, WNT1, SYNDIG1, CLCN3, LMO2, IFNG, ADK, FGF3, PRR27, CAND1, ACTR2, ZNF479, MLH1, PPARG, CDK2, TRPC6, LIFR, DNAJB8, LRFN5, AMPD1, BCL3, ANKRD27, APPL2, LEMD3, CEP170, ARNT, ACER3, AFDN, GMNN, ABCA10, BANF1, AARD, CCDC192, APOBEC2, AKTIP, AVPR1A, ANKIB1, DKK3, CAD, ALOX5AP, TERT, SUZ12, NAXD, TTLL10, URI1, CCK, DAP, DPT, ETV4, CYGB, KLHDC1, ASIC2, LGR5, ABRAXAS2, BAIAP2L1, RBM14, ATP5ME, ADAT2, SEC62, BORA, ABHD1, PRDM1, ACOT8, OXSR1, FAM53A, LDLRAD4, YEATS4, VHL, NSD3, CCND3, BCL6, PAK1, GRM3, ELK1, INSYN1, DISP3, TBC1D15, AP2B1, AKR1A1, SERTAD2, BCL11A, CEP128, GABRR1, CDH9, SERTAD3, ARFGEF1, AHSP, PDE4D, COL1A1, ABRA, AP1M2, A3GALT2, ITGA3, FGGY, BOLL, SYNE3, CNTN2, EMSY, RARA, NFIB, PTK7, HOXA13, IRF2BP2, ANKRD29, TNFRSF17, DDX1, CEBPA, TBC1D7, TRRAP, EIF4A2, ADCYAP1, WIF1, BRIP1, CCNE1, HEY1, CAV1, CTTN, HMGA1, ADAM33, KCNMB2, ATL3, PTCH2, CNTN1, ABCB1, CTSZ, ADAM2, RPL22, S100A4, NGLY1, SDHC, GDAP2, DDHD2, ADAMTS17, ATXN7L3B, ANKRD30A, TNS4, NAIF1, ODAD2, ABHD16B, YBX3, ATP6V1H, TPM3, KLHDC7A, APIP, PAG1, ANKRD54, SMURF1, SULT1E1, MLLT6, BRSK1, FGFR2, WWTR1, CHD2, DDX10, ATE1, RAD21, GJA3, CAP1, BLM, ETS1, PHTF1, PPDPFL, SKIL, KIF14, RNF43, ETV3, MUC4, IGLL5, DDX6, ADM, BORCS8, ACP7, ARHGAP33, ARID1B, MIEN1, CDIP1, STAT3, ERBB2, ADIPOR1, DNPH1, CDK12, DBX2, ALG11, KLF14, CBR1, KDM5B, BTBD9, ARHGAP22, TNR, COL14A1, AARS2, CAND2, GMPS, PRRC2C, PCDH7, LCK, PLXND1, GRHL2, CLDN11, ACACB, COBL, DDIT3, ADSS2, HEATR1, BYSL, CTSC, PTP4A1, TUBD1, DCAF10, ECT2, CD5L, ACOX1, KPNA7, CSF3, CTNND2, PA2G4, TWIST1, SOX2, ANXA13, ARAF, SNAI1, POM121L12, TSPAN8, BARHL2, NOVA1, ATM, ABHD5, OXR1, TBC1D3, TCEA1, COLEC10, EIF3I, AASDHPPT, RHOC, GFOD1, MPL, TOP6BL, MRTFA, CCND1, AATF, ARHGAP8, DCD, CIPC, PLCG1, AANAT, AGL, SMIM29, CCAR1, AIP, CHD5, CCNB1IP1, CACNA1A, AKAP6, ANO1, MYH9, NSD2, ADGRL3, AKAP8, ZMYM2, MLLT11, UNC5D, DPYD, ALDH2, IKZF3, MFSD6, NR4A2, MAP2K1, ABAT, CDK4, SOX14, KRT83, BCL2L1, BCL2, AASDH, GNS, ATP6AP1, BMP5, IFTAP, XPC, ACHE, BAALC, CIITA, ARCN1, ARID3B, ADORA3, CARD11, ANKRD46, CALR, NTRK3, SLC38A2, ACSS2, BCAS1, ACO1, HEG1, ADA, CITED4, CRKL, P3H2, B9D1, CNOT7, PRKCA, BMP6, MALT1, BAZ1A, EHD4, RAF1, CLXN, IDH2, MID1, IGF1R, MCL1, ARL5C, BMP7, KIT, ATP13A3, AURKA, AAGAB, ASZ1, CPT1A, ANO3, AIFM3, BMI1, TYMS, PICALM, VAV3, ARL15, ASB2, BCL9, ETV5, BRWD1, CLPSL1, RB1, LIN28B, STAT5B, DNM2, ADRB3, TRIM8, NUAK2, KCNS1, PRMT5, GLO1, SRSF6, SKAP1, PLD1, CPPED1, ATP1A1, EIF1, AGMAT, MIB1, ACE, AGPAT3, ACTRT3, HDAC1, BRAF, CNOT2, PSIP1, MLANA, ABHD8, METRNL, IL6ST, CAPZA3, NUMA1, ABCC5, HIP1, PCMTD1, CLMB, KLF2, AVIL, SLC25A17, ATP5MC1, PAX8, SGK1, SPMIP4, IGF2BP1, BEST3, SNTN, TRIB2, CHML, MAGEH1

Column: 41467_2025_56670_MOESM6_ESM.xlsx-3F-Oncogene; 41467_2025_56670_MOESM6_ESM.xlsx-3I-For_BFB
Genes (63): LRIG3, MLLT6, CHIC2, C19orf12, KRAS, BIRC2, SEC62, RARA, ACTRT3, ZNF703, ACLY, TRIB1, E2F3, FGF3, BIRC3, FGF4, ANO1, MECOM, TNS4, SKIL, EGFR, CDK12, MMP12, ADAM9, YEATS4, RPL23, NSD3, CTTN, LASP1, BRF2, YAP1, MDM2, URI1, TFEB, MYC, CCND1, SMARCE1, ANGPTL5, BLK, CDC6, CSF3, CCNE1, JUP, ZNF217, KIT, TBC1D15, LSM1, PRKCI, AGAP2, CTNNB1, SOX4, CDK4, KDM2A, ERBB2, MIEN1, GATA6, FGFR1, HMGA2, BEST3, THRA, IFNG, PDGFRA, DDHD2
